Paper: PMC2803263
Source: Rummagene, which extracts columns of genes from supplementary tables. Genes are given as human symbols even where the study used another organism, and not in the table's order.

Column: 12015_2009_Article_9098.nxml--Unnamed_1
Caption: such as SPP1 (secreted phosphoprotein 1, osteopontin) and POSTN (periostin, osteoblast specific factor) (Table **5**)  Top 30 over-expressed protein-coding genes in MSC from UCBGene SymbolC9orf125COL21A1ITGA7C5orf23EPHA5ELNCOL14A1POSTNENPP2PDE1CWISP2AGTRGS5JAG1EBF1EBF3EMP1SPP1EPB41L3ABLIM1KCNN4FMN1PLAUMTERFD2ADAMTS1RIMS3HECW2MYH11IBRDC2
Genes (29): RIMS3, EPHA5, MYH11, SPP1, COL21A1, CCN5, HECW2, EBF1, POSTN, PLAU, EPB41L3, FMN1, EBF3, ADAMTS1, COL14A1, JAG1, ITGA7, PDE1C, NPR3, PGAP4, RGS5, RNF144B, AGT, MTERF4, ELN, ABLIM1, EMP1, ENPP2, KCNN4

Column: 12015_2009_9098_MOESM1_ESM.doc-0-Gene
Caption: a 0.05 level of significance. Primer sequences are provided in Supplemental Table 1 (Table **S1**)  Primer pairs designed for RT-Q-PCR analysis. (DOC 32 kb)
Genes (6): EBF1, NRP2, FLT1, GAPDH, POSTN, SYNPO2
